Paper: PMC4538581
Gene lists read by software from the paper's tables and supplementary files (Rummagene). Names were converted to human gene symbols, whatever the organism studied; row order is not kept.

Column: BMRI2015-789516.nxml--Gene
Caption: these tools. The orders of these genes ranked by different methods are shown in **Table 4**  Ranking of 13 genes by six different methodsLAPTM4BTSPAN12TNNI2H19ZNF185MR1ASRGL1C12orf59KLK6ATOH8FUT3KRT20OLR1
Genes (12): KLK6, FUT3, OLR1, TMEM52B, TNNI2, ZNF185, ASRGL1, MR1, LAPTM4B, ATOH8, KRT20, TSPAN12
